Paper: PMC7450994
Gene lists read by software from the paper's tables and supplementary files (Rummagene). Names were converted to human gene symbols, whatever the organism studied; row order is not kept.

Column: peerj-08-9717-s001.xlsx-sedentary_group-Sedentary_group; peerj-08-9717-s001.xlsx-sedentary_group-Unnamed_8; peerj-08-9717-s001.xlsx-sedentary_group-Unnamed_16; peerj-08-9717-s001.xlsx-sedentary_group-Unnamed_24; peerj-08-9717-s001.xlsx-sedentary_group-Unnamed_33; and 1 more
Caption: The raw data shows all groups’ energy expenditure measured by indirect calorimetry and accelerometer, and also showing accelerometer output, heart rate reserve, and Inbody outputs  Click here for additional data file
Genes (18): FAU, PSMD1, RPS13, RPS15, RPS16, RPS17, RPS18, RPS19, RPS20, RPS21, RPS23, RPS24, RPS25, RPS26, RPS27, RPS28, RPS29, RPS5
